Paper: PMC7529806
Source: Rummagene, which extracts columns of genes from supplementary tables. Genes are given as human symbols even where the study used another organism, and not in the table's order.

Column: 41467_2020_18638_MOESM5_ESM.xlsx-Supplementary_Data_2-Supplementary_Data_2_RE-TG_subnetwork_under_selection
Caption: vPECA identifies 3**2**  Supplementary Data 2
Genes (1143): GMNN NCLN PPIG TCF7L2 BICD1 TRPT1 DPP7 NOB1 TLCD3A CBL RAB2B EIF4EBP2 SH3GLB2 MYG1 RBMS2 RUNX1T1 RPS24 TCOF1 PMS1 ARB2A IMMP2L MRAP2 NNMT NIBAN2 EIF2AK4 LSM14B H4C3 ASB6 METTL16 ACTMAP U2AF1L4 FAM20C LDHB DDX27 BAD PDGFA SULT1C4 CLIC4 BUD31 DPH3 SNAP29 AFG2A RIGI ACOT2 RASA3 NHLRC2 NUP93 ZNF789 ZFYVE1 OCIAD2 GPATCH1 ARL15 THEM6 NLN SMYD4 EXOSC9 CADPS2 EXOC8 CECR2 SUPV3L1 GPN2 CYB5R4 RBBP6 UBAC1 RPL8 PHF5A RWDD1 HFE RPL14 PGBD1 NR1D1 OXNAD1 ZNF638 DNAJC9 TCERG1 MARK1 RIBC2 EVA1C TMEM41B CCDC174 WASF3 CCDC138 AHCYL2 SLC25A16 CYTH2 TCHP CAPZA1 GCKR NLRX1 ADM CCNA2 MEF2D FAM124A VHL ZSWIM9 MORC2 NT5DC2 KIFC2 CCT7 UFC1 ABHD3 IAH1 DCAF4 ABCC10 NUCKS1 PMM2 RPL35 UROS EXOSC5 HOXD1 SMU1 CEP170B MDM4 SCN5A ORMDL1 TOMM7 CCNL1 FAM76A C1orf216 TMEM91 BCL6 NET1 FOXRED1 ADRB2 TGM2 SBNO2 DDX28 CD93 DBNDD2 MARK3 PLSCR4 KPNA5 TUBA1A VARS2 ELL CDC45 PARP1 RPS14 ITGA6 FBXL14 HECTD4 GINS2 ZNF181 LMBR1L EPAS1 RBFA LRP5 FKBP2 GPATCH11 FRYL SZT2 ERBB2 TFEC ENGASE RRM2B HYI NMB HLX CKB POMGNT2 SP1 HYOU1 IQCK RCL1 HAPSTR1 ZDHHC7 TSEN2 CYP20A1 SART3 COMMD7 HOXC6 RAF1 LIMS1 CELF1 PTPN11 IPO7 HSPA5 RPRD1B TOR1B FLVCR1 DCLRE1A CBLN3 GTF2H4 NCDN ANAPC5 HNRNPA1 ATP6V1C1 KIAA2013 LMNB1 IFRD2 GMPPB GPALPP1 C2orf69 DNAJA3 COQ10A PRKD3 GNL2 MPLKIP FSCN1 KPNA1 MOV10 FASTKD1 TMEM161A SLC7A6 KRIT1 HELZ PMM1 ZMIZ1 PLIN3 MAN2C1 SFT2D1 MGARP ARPC2 PHETA2 RAPGEFL1 GTF3C1 SFPQ NFAT5 ZNF346 ADAM17 TOX2 SMG8 TRAFD1 TAF1C BCL7A HOXD4 CRTAC1 RIN1 PELP1 CTTNBP2NL SIRPB2 ARHGAP12 SLC37A1 FNBP4 VASN ALG8 NSMAF VPS53 CYB561D2 C6orf62 MKLN1 SMPD1 ALDH7A1 RNASEH2B FLOT2 WRNIP1 SFXN4 MTMR4 GLOD4 FKBP1A ATF7 SGSM3 PPP1R21 ZNF609 NMI APIP C5orf24 EAF2 TOM1L2 ATP5PB PLOD1 TRPV4 FJX1 RPS18 FOXN2 VPS26B INKA2 PTPRS RAD51C PSEN1 FKBP9 MCCC1 PLK1 HSPA4 ARG2 MIDN TCF20 SEMA4D SNIP1 GPX4 SNAPC1 DYNLL1 PATZ1 UCHL3 REXO2 RECQL4 KLF3 TJAP1 AKT1 DHX40 MED8 SIMC1 SUPT7L TMUB1 DGKH ZBTB46 POLR3H STK32C AP4E1 EEF1A1 GATAD1 TM6SF1 GFPT1 FN3K ZSCAN25 TASP1 SLC37A4 NQO2 THAP7 LSM2 BTBD10 NSL1 SIPA1L1 ATXN2 APLP1 PSENEN NT5C WDR54 ARPP19 CEP120 UNC93B1 CCDC88A PPP1R10 FOXN3 RPL4 SOCS4 NUP88 KLRG1 NHEJ1 TMEM70 HOXD8 PHF11 CLCN6 PSMD5 SMYD5 ACBD6 ATP5F1D BTN3A1 ZFYVE27 GMFB PRADC1 SLC17A5 NIPAL3 ATP5PD PGAP3 KNOP1 ATE1 G3BP1 DCAF5 PSMB2 RBM25 THBS1 NDUFB6 ACO2 PTPRJ AZIN1 ISYNA1 FRS3 GPER1 GTSE1 HYCC1 TMEM50B STRN3 DTNB ZFYVE28 RHPN2 MCCC2 MICU2 RNF8 SGSM2 ATP5MC1 FBXW2 CCDC85B YIPF2 SHISA2 BCCIP ESRRA MSH6 USP22 UBXN2A PDZD8 ABCB8 TTI1 FUBP3 CDC25B HPSE ACTN4 CCDC77 CLUH KCNJ2 SIN3A GPATCH8 YPEL2 DBNDD1 POLR3A ZFP90 ANTXR1 RASSF3 SOX13 KLHL23 FRMD6 SMDT1 TSNAX CLSPN BID SOCS5 HSPA1B ACOT1 PIGP FAM171B PSMB6 SAR1B COQ5 FGD6 ZMIZ2 RBL2 MAN2A1 MGAT1 FPGS ADPRS ABCA5 CRIPT CCNC PSMD14 GLT8D1 TIMM22 RAB33B SEC31B TRMT61A CD47 RNF215 MAP2K3 FRMD4B PXDN RANGAP1 HSBP1L1 PANK2 IL10RB ESF1 ST6GALNAC6 SMARCA4 CENPE GPRC5A CENPB GEMIN4 SOX17 FTO UIMC1 MRPL40 ARHGAP10 CENPM SERP1 NAA25 STAU1 SPARC ARFRP1 ATP8B1 OAZ2 FAM133B RAPGEF5 NAGA LYPLAL1 ARRB2 SMURF2 BMAL1 LRRC14 HIP1 TCN2 ZFP91 FOXC2 THOP1 DYSF JAM3 FAM161A BANF1 LFNG SYS1 GPN1 XPR1 PSMA7 DUS3L PIK3C2B ANGEL2 TSG101 FRA10AC1 TCIRG1 GCC2 CYB5B AKR1C3 HIVEP2 SETD6 INPPL1 MTRF1 NOS3 OSGEPL1 CS METTL5 VPS11 LPXN GCH1 GNGT2 CCDC90B ATP1B3 KIF14 FAM124B BBS10 ASS1 NMRAL1 NIPSNAP1 RPGRIP1L MCFD2 UBE2T STIP1 RAC2 PLCB1 LRP3 ID3 NR1H2 STRIP2 TPGS2 PIGT TTI2 CTTN NF2 HDAC10 BRMS1 DHRS13 UCK2 CD109 B4GALT3 PPP2R5A PHC1 RPLP0 LIG1 TBK1 AFF4 LIN9 TMEM65 IL33R EIF3B CHAF1B LSM6 CRKL MFN2 GPR146 GBP3 ATP5MF ZNF564 RNF10 IGHMBP2 SART1 WIPF2 PARVA HCLS1 ATP5PO OSMR BRD2 TSC22D2 ZNF160 PMEPA1 STARD3 VTI1B L3MBTL2 PLCB3 TEX30 RNF146 NOP16 ELOVL1 SPCS1 SLC16A1 GOLM1 AAAS NDUFA6 SCARB1 GLO1 SRRM2 UNC50 TRMU VPS37B EMCN WWP2 TAF4 GNAQ GPR107 MRPL21 DYM MARVELD1 RBM34 TCF19 DNAJA4 FBN1 SH2D3C TAPT1 ZNF589 EIF4E FBXL2 TLE3 NOP9 RBBP8 C19orf47 BAIAP2 AHRR TMED2 NAA30 TLR1 WDR77 USP42 ENAH TJP1 ZNF655 SBF2 SFXN5 NEK4 C11orf91 WDR4 TRIM23 BNIP3 AURKAIP1 TMEM231 SNRK TRAPPC4 DNAJC4 TEAD1 PRCP ZKSCAN5 DPH1 CCDC88C LMTK2 STK11 MITF ULK2 NDOR1 ARHGEF28 HMBS THEMIS2 KLF7 ANKLE2 SIRAL1 WRN TBPL1 RAB30 EBI3 TP53 RAB3GAP1 ANXA4 GPR137 ARPC1B DCTN5 IFT27 CNOT7 EMC3 NUP160 CERK ERGIC2 KDM5A BRAT1 RPS16 ZNF251 NEDD4L NFE2L2 HMG20A MSRB3 DIS3L ZKSCAN2 GALNT4 CTNNBL1 CDC20 UGGT1 CDC42EP3 SDC4 DUS2 PIP5K1A PDCD2L DUSP11 ZC3H4 TKT RAB35 CDC6 KCTD21 SUN1 SEC11A AHCTF1 RAD21 CPSF4 NDUFC1 CYP27C1 MTFP1 LAMP3 MTO1 PDK1 PDGFC LARP7 DPF1 CARD8 ARPC1A UBE2G2 GPRC5B TAF2 MIEN1 MBTPS1 AHNAK2 EIF1AD GLCE SPOCK3 ABCB9 FHIP2A PTGR2 OCIAD1 FOSL2 TMEM121 BLTP3A HPS5 DHRS7B ZBED11 KDM6B TMEM260 HMGA2 B4GALT1 HIF1AN B3GNT8 SKIC8 DHRS3 RIOK1 TTC3 COMMD5 TMEM217 SPHK2 PHOSPHO2 UBASH3B MRPL9 COA5 FAR1 MAP2K6 AP1AR NDUFB8 GNS CDC37L1 YIPF3 RIPK3 ARMC6 ZDHHC2 TRAPPC13 TNIP2 VPS26C POLR1C SSBP4 PTN YARS2 DTX3L CASP8 RNASEH2A FXN HNRNPA3 CC2D2A ZWILCH WDR91 RFT1 PLSCR1 BCKDHA NRIP1 STAB1 HRAS MORC3 KCMF1 NAA35 ZBTB5 GAB2 SPRYD4 FOXO1 VEGFB PTBP3 PXN PSMD8 GRAMD4 ZMAT5 C19orf44 FAM241A RNF123 SMUG1 FNDC4 NUDT2 CSF2RB NIT1 ZC3H12A DONSON POLH OVCA2 ZNF354C RPL34 EIF3A SMOX AP4S1 KMT2B CCDC43 ADCY3 EPS15L1 BDH2 HERPUD2 NFATC3 LIME1 CBR4 PTS TBC1D22A STX12 CSTF3 TMEM140 BRF1 POLR1A INF2 CEP57L1 SETD7 MYO1E LIN37 SIPA1L3 GOLGA1 ESCO1 GBP2 RBM12 RAB40B FERMT3 VDAC1 GLRX5 SGTA ELP2 FOLH1 OSCP1 DDX59 RNF24 TBC1D22B ENY2 UQCC5 CAV1 TRIM21 BBS9 HECW2 ZFP36L2 ZC3H7B AAMP PSMG2 HIPK3 SREBF2 PGRMC2 POP5 NUDT14 ENTREP1 MTIF2 GART DNALI1 AGPS NQO1 PFDN6 IP6K1 TASOR ZNF517 MRPS27 PLK4 ZNF410 KIAA0319L RNF208 KSR1 TTLL4 ABLIM1 ADH5 MTCH1 ATOX1 CHSY3 UBQLN1 EXOC3 SON REXO1 ARID1A DCTN1 SUMO3 ST7L TENT2 PRPF4 ZFAND2A TGFB2 KARS1 SH3BP2 AKTIP EIF2AK1 PLCG1 NEDD4 NRG1 RBX1 PPP6R2 DBF4B TELO2 ATXN10 RHOQ IMPA1 SLC39A6 ADD3 SPECC1 NDUFV2 NAA15 TRIM37 PDAP1 RFTN1 MTCL2 RPA1 XRN1 TMCO1 SSR1 DHRS1 IGFLR1 RPL18 SEC14L2 C19orf25 MYNN CEBPZ HOXC9 GATC TATDN3 PARP16 TRMT112 IRAK2 ACTG1 CCAR1 PDIK1L SWAP70 ZNF318 PRKAR1B ITPKC RANBP2 PDLIM5 NDUFS3 HEBP1 RABGGTA TUBGCP6 AK3 H2AX PIGF LIMK2 EYA3 PDCD6 FOXO6 CLBA1 SULF2 CNOT4 PARP9 CDK13 VPS8 SNX16 CHPF2 SSNA1 RAB11FIP5 SREK1 JAG2 LY96 B3GALT4 DSCC1 TMEM203 P2RX4 ERLIN1 DRAP1 MPC1 RFX7 JAK2 GFPT2 YWHAQ EIF5 FANCD2 ZGPAT TTC27 CRACDL UTP15 CLDN5 RPA2 RAP1GDS1 EGLN1 PAN2 FN3KRP MCC MGRN1 KIAA1191 FAM161B MRPL14 CAPZA2 AGO3 SAP130 SLC35D4 NCAPD3 GNPDA2 MRPL33 PPP1R14B GOLIM4 THOC5 ZSCAN31 NEK7 SKA2 ZSWIM4 B9D2 SLC19A1 PDCD10 DUT NUDT22 SNAPC5 C5orf15 HSPA1A BTBD1 XPO6 DDX10 SDE2 SLC7A6OS RMI1 CRAT CRYZL1 CDK6 TECPR1 UBA2 GLYCTK TATDN2 EXD2 RAI1 CAPRIN2 GSE1 ZNF827 LPP TTLL5 TMSB10 MAP4K3 AVPI1 VPS13D SLC75A1 DDX46 SLC25A15 TES CDC16 CPSF2 COQ6 ARL4A RIF1 PTPRK RDH11 SAMD4A BBS7 DOLPP1 GPSM1 MSH2 STPG1 USP40 DEDD MTMR6 TRIM13 SUPT5H SNF8 EIF2S2 PRDX5 AKR1E2 REEP5 LYPLA1 PLA2G15 UBR5 ITSN1 KBTBD4 TPRKB MIER2 TRABD HEBP2 ARID2 SUSD5 NCOA3 TIMM50 GNL3 CDIP1 PLEKHG2 TMEM11 MAP3K12 CDC42BPA RNF185 ABL1 SUGP2 MTX2 TUBA1B MYBL2 QPCT XKR8 XPO5 POLE3 SBNO1 SNRPA PTCD3 FBXO38 NEU1 SNRPC TMEM184C RNF13 ARL10 EXOG BTN2A1 VEPH1 STON1 PRTFDC1 BTF3L4 TRAF1 CMAS MOCOS FAM222B RAB3GAP2 NAA16 FBXW5 CYP27A1 FIGNL1 POLR1H FAM219A SLC4A7 N4BP2L2 MLXIP CNPY2 MRPS18B TMEM204 NEFH NOTCH1 GTF2H1 ZUP1 BTN3A3 HELQ ZMYM1 CLDN14 TCP11L1 CLASP2 BTBD6 PIK3IP1 MACROD1 RNF25 SNRNP48 RCAN3 ETS1 SIPA1L2 ANKS3 TEF UBALD1 ACO1 NME6 USP25 CORO7 SEC24A SGTB AP5S1 STEAP1B TUBA1C

Column: 41467_2020_18638_MOESM8_ESM.xlsx-Supplementary_Data_5-Supplementary_Data_5_Evidence_of_gene_under_selection_in_other_species
Caption: evidence for positive selection in at least one organism other than human (Supplementary Data **5**)  Supplementary Data 5
Genes (80): ARMC7 ENGASE CFI NFATC2 REEP2 MSI2 CEP43 ZFPM2 ETS2 NFIA MAFB ZDHHC17 GPER1 SESN3 SOCS2 RNF14 IBA57 IL17RA SULT1C4 HIPK3 EPG5 SNX18 ALG12 HMGXB3 HIF1A NFKBIZ ATP9B PRKCE KALRN ALG2 KIF19 KHK ITGBL1 UNC5B NCDN ADAM12 LRPAP1 EFNA5 SIPA1L1 STAT6 PDE10A ERG NFE2L1 COL8A2 TMEM87A ANK3 PIAS2 TEAD1 COPG2 UBE2Q2 RIGI CRY2 KLF3 LIPA TP53 SLC38A7 IL1A LMCD1 LRP3 FAP TCEA3 FOXP1 SEMA7A ARSA SLC20A2 ACOX3 PCSK5 EPAS1 ZEB2 ATOH8 NIBAN1 FXYD6 TTC21B PRDM2 RCAN3 SNAP47 GGA2 GALK2 TGFBR3 SLC18B1

Column: 41467_2020_18638_MOESM7_ESM.xlsx-Supplementary_Data_4-Supplementary_Data_4_TG_of_EPAS1
Caption: binding and link those REs with TGs, and pool all the EPAS1-RE-TG triplets (Fig. **4**)  Supplementary Data 4
Genes (618): HAUS3 PCYT1A PHLDB2 CYTL1 KDM1A CAPNS1 TRAM1 CTSD TRIM8 SLC38A2 YIPF5 CDIPT MGST1 ZNF469 TMEM184B PCDHGB7 WDR12 SSH1 NTN4 MAGED2 RRP1 CYCS SMURF2 BCOR NOL11 MGLL NUCB1 TAOK2 MAGEF1 CRLF3 SNAI2 C5orf34 DBF4 DLST ABCC1 NOTCH4 ZC3HC1 CISD2 STAT6 FBLN1 MMS22L TXNDC15 DHX32 LRRK1 ULBP3 MSH2 ACADM FBXW8 CENPP PTPN12 LGALS1 METTL21A NPAT MRPS22 HSD17B2 C1GALT1C1 PNPLA6 BMX HSPA12B ITM2B NHERF2 PI4K2A UBE2Z THSD4 ATOSB KNSTRN POFUT4 SMARCA4 ZBTB24 HEXB SF3B3 POLE2 FOXRED1 PGF NVL TULP3 MID2 SHANK3 NFIA PLXND1 CADPS2 DAB2IP PYGL TNPO3 PTGS2 SEMA3F TIE1 ALG8 ORC5 HMGB3 SLC39A14 SAP30 YPEL2 TSPAN14 ZNF544 DOCK9 FOXP1 ZSCAN12 VEGFA NAA35 ARHGEF37 ADCY4 CCNF CENPW CETN3 GRK5 CCT6A CCT8 ZNF721 TP53INP2 FAM43A DNAAF10 ATP6V0D1 DKK3 DNAJC5 ZNF28 KANK3 KIAA1671 CENPF PIK3C2A ADAMTS9 HMGN1 GMPS DTX3L KHDRBS1 GMNN CCNB2 POU2F1 EIF4G1 CKS2 MYO1C CDK1 TCOF1 STMN1 GLB1 ST7L GPR157 ENG H2AZ1 EEF1E1 AJUBA HERPUD2 PLD2 ARSJ LRPAP1 MUTYH NHSL1 YEATS4 CALHM5 ARHGAP10 ERLIN1 LIAS STOM GTPBP4 TRIM33 CKAP2L OPTN RAB22A INCENP USHBP1 DNAH14 RAB11FIP5 PDE7A PPAT MPZL2 A4GALT SAT1 RHOBTB2 DDR2 ACP2 GEMIN2 TM4SF18 IP6K1 ROBO4 NFE2L2 SAMD4A PSMA1 DCUN1D3 C1QTNF5 TRPV4 RBCK1 ELOVL6 YAE1 IGF2BP3 SLBP ARHGAP24 CTDSP2 CCT4 NOP58 CPAP FYCO1 CSGALNACT1 NUP107 TDP1 SUGP2 CD276 TMEM255B C17orf75 EPHA2 C1QTNF1 PARD3 HNRNPDL EHD2 DRAM1 TM9SF1 KLHL9 CHCHD7 DLAT IQCK RAD21 RPS6KA2 AGFG2 THBS1 GNL2 RBBP5 CEP135 CKAP5 P2RY2 MBLAC2 RBMX2 EMCN PCDHGB4 S100A10 MIS18A DHFR SKA3 FIGNL1 SLIRP COXFA4L2 TRMT5 RLIG1 ATOH8 METTL18 KIFC1 CCNE1 PARP9 ANAPC7 SCN1B CEP78 LBR ZC3H7B NAE1 MTAP CLIC4 EFCAB14 OXNAD1 BEND3 NCAPH UBE3D RAB6A NAA15 NUP155 PSMA4 EDEM1 TMEM217 TSEN15 THUMPD2 ZSCAN21 NCEH1 GUF1 KDELR3 PRKAA1 RFXAP RBBP4 IL17RC TBC1D31 VHL ACTR3B MMRN2 PPIH GPR4 SEMA3G IMMT WDR62 HNRNPR SMAD1 TOMM5 SSH3 PRKCE TTI1 GSN SF3A3 SQSTM1 SCPEP1 PLEKHG5 TFAM NIPAL2 PTTG1 JDP2 RCL1 BRIP1 ALG6 TUBB GIMAP8 ZC3H12C MELK LIN9 BOK PRKACA CD93 ECHDC2 ARHGAP35 SMC3 ELL2 RGS3 RPS26 SPRYD3 SMC4 KATNIP HMGN2 USP31 IRAK2 PVR GNAI2 SEC24D AIRIM MBTPS1 PDIK1L TP53 CKAP2 FBN1 RUVBL1 RNF185 ZFYVE21 ALKBH8 ELMO1 NEK7 LASP1 HOMER3 ZNFX1 UBXN2B LSM2 CD302 MRPL42 CDH5 CLEC1A CD59 C8orf58 H2AZ2 MCAM PLA2G15 CTNS FANCI PRKAB1 TICRR KHNYN C4orf46 TGFB2 TPP1 DDAH1 KCTD21 RPAP3 KIF2C ADCY9 GTF2H2C ABHD4 EDEM2 BMP4 MYD88 MARCKSL1 PAK1IP1 MPDZ BMP1 PRIM2 MATR3 MYO1E ERG TRIM4 POLD3 S1PR3 NACC2 DSCC1 VAT1 ZBTB35 CD34 MRPL39 VAMP5 DCP2 SHE TRAM2 SLC30A1 SMTN LRWD1 TMED10 STEAP1 TMEM171 DNAAF9 ZSWIM8 PDXP PBXIP1 MGAT4B ZNF280C TANC1 CPD CNIH1 SEC14L1 TECPR2 EPHX1 BTN3A3 TRAFD1 TRMT11 LIMS2 SLTM NMRK1 UQCRH LPCAT2 HIF1A GOLGA5 LAMP2 NRP2 ELP4 ZNF639 SURF4 AQP1 KIF14 MAP1LC3A ZNF551 CENPL EPHB4 ZNG1B TAP1 ARHGEF17 LDHB KIF13B FASTKD3 PPL CYB5D2 RPA2 ZNF85 ABCA1 NDUFB5 CALHM2 CHST10 SH3TC1 BACE2 ANGPTL4 SLC25A17 LDOC1 KLHL5 RSL1D1 RAD54B TSEN2 FAM107A ENAH XRCC6 PIP4P2 MYCT1 RBM12B ESPL1 DEAF1 PRPF38A ITGB3 BTN3A2 RPRD1A EXOSC2 ZDHHC5 ZFYVE1 PLA2G4C PRIMPOL NOPCHAP1 RBL1 FAM133B NINJ1 SELE MRPL32 PPIC TMA16 MRPS6 BCL9L ARAP3 TBC1D9 NUAK1 RHOB ECD ITGB5 CEP152 FES CDR2 CKAP4 CDC42EP4 LARP7 LIPG FNDC3B TLN1 RNPS1 RBBP8 TGFBR2 TRIP10 HNRNPL TEDC2 PAICS VEGFC TSHZ1 TEK SNRK NUFIP1 TDRD10 TIPIN RACGAP1 BST1 PDHA1 SLC20A2 ARHGEF28 NOMO1 IGF2R KIF24 POLR1E CIP2A TFDP2 MALL CARD16 HYI SCAMP2 PCDH12 STS CCNC ACTN1 ME3 MPRIP CDC42EP5 AQR DNAJC2 VSIG10 GTF2H2 NFE2L1 COL4A1 SUPT16H BCAR3 ASPM KLF3 ETS2 GBF1 DENR HRCT1 DYSF SKP2 TACC3 DHRS3 IDI1 ANO10 SLC38A10 MAFB SOX7 S100A11 CTDSP1 ACTR6 P2RX4 AKAP12 FAM110D HLTF NOAZFP ACVR1 PNPT1 PTGER4 MND1 PAQR4 PLAUR TMEM88 RRM1 UTP18 SERBP1 MCM2 ABLIM1 FABP4 DZIP3 FAM216A MED7 CTNND1 SEC14L2 ZKSCAN4 CDCA3 HMGB2 HS1BP3 COPS3 RFC5 ST7 SIK2 APOL3 BRI3BP PLS3 MT1E LRRC32 CCDC28B PCDH1 FBXW5 PXDC1 RXRA CCNA2 ZNF121 BRCA2 ST3GAL1 PIP5K1C LOXL2 POLR2D SH3RF3 PPIG RAD18 RAB3D DNAAF2 TEX2 NUP160 APBB2 PA2G4 GBE1 MYO10 CD63 CDKN2B TFAP4 CARD10 HTRA1 GPATCH11 UTP6 TRIT1 GPR107 RALGAPB WASF3 PPHLN1 FBXL2
